Paper: PMC12721125 (part 154 of 164)
Source: Rummagene, which extracts columns of genes from supplementary tables. Genes are given as human symbols even where the study used another organism, and not in the table's order.

Column: peerj-13-20467-s006.xlsx-c5_go_v2023_2_Hs_symbols-Unnamed_1342
Genes (65): PTGER3, RNASEL, PDE1A, RIPK1, WNT4, TLR3, RETN, SERPINA3, TRABD2B, TIMM22, TBC1D15, ZNF395, SERPINB7, SOX10, PPIA, TGFBRAP1, SNX8, TP53, RFX3, SMARCB1, TM9SF2, SPATA18, TCTA, TMEM109, TUBA8, RIMS3, RBM15B, VPS4A, UIMC1, SORBS3, RAB8A, TAGLN2, SIK2, SPTBN4, PRTN3, ZBTB1, TNIK, SH3BP5, RALB, ROBO4, SDHAF2, SMURF1, SYT10, WDR93, TUT1, SEC24B, RBM46, USP44, TSPY2, STRADB, SCGB1A1, SPAG17, STAMBP, ROBO1, PKP3, ZNF732, PIK3C2G, TERF1, PRKAA1, TGFBI, RELL1, TNFRSF11A, SLC6A15, SAP30, RUVBL2

Column: peerj-13-20467-s006.xlsx-c5_go_v2023_2_Hs_symbols-Unnamed_1343
Genes (64): RIMS4, ZNF735, RBM7, SPATA33, PIK3C3, PPID, SLC6A16, SERPINF1, SELENOM, RYK, TIMM23, TGFBR1, SPATA16, TGM2, SERPINE1, SNX9, SIK3, PSEN1, TESC, UPF3A, TUT4, SOX14, RAP2A, SECISBP2, TRAIP, PRKDC, ZNF396, TAGLN3, STX4, WNT3A, SYT11, TNFRSF12A, SAP30L, TNN, RELL2, TP53TG5, TLR4, RBM22, RACK1, TEC, RNF135, TMEM115, SOX12, RIPK2, ZBTB16, SCIMP, SNAP25, RFX6, ROR1, RGMA, SPTBN5, STAMBPL1, TBC1D16, USP5, SH3GLB1, TMEM150A, VPS4B, ROCK1, WT1, PLA2G4A, TUBAL3, SMARCC1, PTGER4, PDE2A

Column: peerj-13-20467-s006.xlsx-c5_go_v2023_2_Hs_symbols-Unnamed_1344
Genes (65): PSG2, TESK1, TUBB, PPIF, TRA2A, TGFBR2, SNAP29, TH, TLR9, RIPK1, PRM1, RGCC, SEMA3A, SERPINE2, PTGES, WAPL, ZBTB46, RBM44, PIK3CA, ZNF736, SPEF2, TBC1D17, RIPK3, RASGRF1, SIRPA, STXBP1, SESN2, RCBTB1, YKT6, TAOK1, SPAG16, RAD51, SMARCC2, RYR1, PDE4A, RELN, TNFRSF19, SYT12, URI1, SLC6A17, SCN7A, SARM1, ROR2, PLA2G4C, RGMB, SPTY2D1, TMEM119, STAT3, SORCS2, TRAP1, SPG11, TESC, TUT7, TMEM38B, TIMM23B, WTIP, SELENOT, TNR, USP7, ZNF397, SOX13, TSPY3, RNF168, ROCK2, SHC1

Column: peerj-13-20467-s006.xlsx-c5_go_v2023_2_Hs_symbols-Unnamed_1345
Genes (63): WWC1, SLC6A18, SCNN1B, PLA2G6, SERPINF1, RNF169, TIMM29, SPHK1, TESK2, TNFRSF1A, PRM2, SPG21, STYK1, PPM1F, RPL13A, TXNL4A, RGS2, RIT2, TSPY4, STOML2, SIRT1, PIK3CB, PDE4B, THBS1, TGFBR3, ZAP70, REN, SEMA3B, SARS1, SCAI, RORA, TRAT1, PTAFR, TESPA1, ZBTB7B, SHMT2, TBC1D2, TRAF4, RCC1, SRC, RAF1, TMEM129, RIPK2, ZNF398, ZNF737, TAOK2, SPART, RGS10, TNXB, SYT2, SORL1, SNAPIN, RASGRF2, TLX2, USP2, USP8, SOX2, SMARCD1, TUBB1, PTGFR, RBM47, SESN3, TMEM43

Column: peerj-13-20467-s006.xlsx-c5_go_v2023_2_Hs_symbols-Unnamed_1346
Genes (63): RNF185, PTGIR, SPTLC1, SARS2, SYT4, TNFRSF1B, WWOX, SFRP4, PRM3, RGS4, TIMM44, SPATA7, TOP2B, TRAF7, TREM2, TMEM68, TSPY8, TBC1D21, STYXL1, TICAM2, SEMA3C, SIRT2, RAMP3, TBC1D20, SORT1, PLCB1, SMARCD2, USP3, TFE3, TGFBR3L, SCG2, TUBB2A, SDHAF4, RLF, TMEM132A, PPP1CA, SEMA4F, STT3B, RPS13, SIAH3, TMEM100, RASGRP1, ZNF74, USP9X, RORB, ZBTB7C, SRP19, ZNF404, PDE4C, SERPINF2, RIPK3, SLC6A19, SOX4, PIK3CD, PTEN, RBM8A, RCC2, TXNL4B, SPP1, TESMIN, RET, SNX1, WASHC1

Column: peerj-13-20467-s006.xlsx-c5_go_v2023_2_Hs_symbols-Unnamed_1347
Genes (64): TIMM50, SIRT1, WWTR1, TREX1, RGS7, TBC1D21, SEMA3D, TOR1A, PDE4D, PPP1R10, RANGAP1, TRAIP, RASSF2, RGS8, SNX10, SCRT2, TSPY9, RFFL, SPPL2B, PLD1, TMEM147, ZNF740, RORC, TUBB2B, TMEM119, TMEM86A, TYW1, ZC3H12A, RIT2, SPECC1, SEC14L1, PTGIS, SLC6A2, SFTPD, PIK3CG, USP47, SUPV3L1, SPTLC2, SMARCD3, SOX9, SOX4, TFRC, STUB1, RNF2, SYT5, UTP25, SLAMF8, TNFSF11, RPS26, SRP54, SBK1, TGFBRAP1, SEMA5A, ZNF408, TEX101, SETD2, RBMX, WDR11, PTGER4, TBCB, RDX, PRMT5, TIMD4, RNASEL

Column: peerj-13-20467-s006.xlsx-c5_go_v2023_2_Hs_symbols-Unnamed_1348
Genes (63): SP100, SLC6A20, USP9X, ZNF746, ROS1, TOX, PTGS2, TRIAP1, SBK2, RHBDD3, PPP1R13B, TGFB1, SIRT2, SETD4, TUBB3, RNF10, SEMA3E, TYW1B, RAP1A, RFPL1, TMEM86B, RNF20, RB1CC1, TBCD, SNX2, TMEM14A, SFXN1, SPG11, SPPL3, ZNF41, SRPK1, SPACA4, REC114, PLEKHN1, SENP2, SYCE3, SQSTM1, SEH1L, ZC4H2, STYX, PROP1, TIMM8A, TEX11, XBP1, RHOA, TINAGL1, SYT6, PDE5A, THBS1, RNF111, TRERF1, UVRAG, TNFSF18, PIK3R4, SCYL2, TBC1D22A, TMEM131L, WDR13, RPS3, SMARCE1, SLC11A1, RBX1, TSPYL1

Column: peerj-13-20467-s006.xlsx-c5_go_v2023_2_Hs_symbols-Unnamed_1349
Genes (64): RHBDF1, TP53, RNF4, WDR35, PTK2, RNF111, TUBB4A, ZNF749, SFRP2, ZDHHC15, TMEM176A, SLC6A3, SFXN5, SELE, SPAG17, RPS6KA4, VCP, SYCP2, SMO, THBS4, TBCE, TMEM151A, TSPYL2, PIKFYVE, SRC, RBBP5, PROX1, PPP1R13L, SYT7, RFPL2, SBK3, RHOQ, SRPK2, SEPTIN5, TIMM8B, PDE7A, SUFU, TBC1D22B, SIRT3, PLOD1, SLC1A1, TEX12, SPRING1, RRBP1, RCHY1, TGFB2, TNF, TNFSF4, REC8, TYW3, SEMA3F, UXT, XPC, TRIB1, TRIM27, RNF13, SPNS2, PTK2B, SDHAF2, SPAM1, ZNF410, TLR2, SNX3, RAP1B

Column: peerj-13-20467-s006.xlsx-c5_go_v2023_2_Hs_symbols-Unnamed_1350
Genes (63): YAF2, SIRT4, SYT8, PIM1, SEMA3G, TUBB4B, RHBDF2, TRIM11, ZDHHC6, TRIM41, VGLL4, TIMM9, SGCB, TNIK, SUMO1, SFXN5, PTK6, SYCP2L, SPRR3, RBBP6, TLR4, WDR47, RNF5, VAX1, PDE7B, TIPE3, PPP1R15A, SRPK3, TBC1D25, RECQL5, SLC6A4, TEX14, PTK2B, SMOC1, SPCS1, PLOD2, SRD5A3, RNF14, PROX2, RPS6KA5, TYW5, TSPYL4, SELENOK, SERP1, RRH, THNSL2, SPRY2, SPARCL1, RCOR1, TMEM176B, SLC8A1, RNF146, ZNF750, TMEM165, ZNF415, SOD1, SEC13, SCN8A, RFPL3, RHOXF1, TGFB3, TP73, TBCEL

Column: peerj-13-20467-s006.xlsx-c5_go_v2023_2_Hs_symbols-Unnamed_1351
Genes (64): SYK, SGIP1, TSPYL5, TBC1D26, RNF8, RBBP7, SLC6A5, TINAGL1, SMURF1, SPRY1, RAP1GDS1, ARK2C, PLOD3, SPCS2, TBCK, TRIM15, ZNF416, SPTBN4, RIPK1, RFPL4A, SYT9, TPBG, SERPINB3, VHL, SEMA4A, RRP8, PRPF19, SRPRA, SREBF1, TGFBR2, TNFRSF1A, ZNF75A, SPECC1L, PPP2CA, SUMO2, SIRT5, REEP3, U2AF1, TMEM178A, PTK6, TEX15, VAX2, RHOQ, WDR5, RNF187, PTN, TM9SF4, SELENOS, SCP2, SEC14L1, PIM2, RCOR2, TMEM170A, ZEB1, TUBB6, THPO, TNIP1, SOS1, SLC8A2, SGCD, YAP1, PDE8A, RTBDN, TRIM68

Column: peerj-13-20467-s006.xlsx-c5_go_v2023_2_Hs_symbols-Unnamed_1352
Genes (63): THBS1, VDR, TRIM31, PRP4K, SAMD1, RCOR3, RAPGEF1, PDE8B, TNIP2, ZEB2, RNF20, SMYD1, SEMA4B, PIM3, U2AF1L4, THY1, RTN4R, PTK7, TLK1, TPRN, SH3KBP1, SVBP, SRPRB, WDR62, REEP4, PTPN1, TAC1, RFPL4AL1, TBC1D2B, RPH3A, ZNF417, TEX19, SPX, SRCAP, SLC8A3, TSPYL6, TCAP, PPP2CB, TRMT10A, VIM, RNF167, RHOU, TMCC1, TMEM174, SCYL1, RIPK2, SPACA9, SREBF2, SERPINE2, TNXB, SELP, SYNE1, SLC11A2, SGCZ, SLC6A6, YEATS2, SPCS3, TMEM64, RBBP8, SEH1L, SPI1, PLPP1, TUBB8

Column: peerj-13-20467-s006.xlsx-c5_go_v2023_2_Hs_symbols-Unnamed_1353
Genes (64): SLC22A14, YY1, RIC1, RERE, SAMD4A, RBL1, SEZ6, SVIP, THBS4, PPP2R1A, ZNF75D, SLCO3A1, TRIM32, TCHH, SPINK5, PINK1, TRAK1, SMYD5, PTPN11, ZNF418, PRR14, SYNGAP1, TMEM98, TPP1, TNIP3, SLC6A7, SPDYA, SPMIP10, TMEM178A, SRPX, RNF111, SCYL2, RFWD3, RFPL1, SHANK3, SELPLG, TIAM1, RNF4, PTN, TSEN15, TUBB8B, VIP, U2AF2, SRSF1, TTI1, ZFP36, RTN4RL1, SRC, SPAG1, RAPGEF2, TAMALIN, PDE9A, WDR73, SEMA4C, RNF183, TM9SF4, TMED1, SELENOS, RPL23A, SGIP1, TBC1D3, SREBF1, PLPP2, VEGFA

Column: peerj-13-20467-s006.xlsx-c5_go_v2023_2_Hs_symbols-Unnamed_1354
Genes (64): REV3L, RNF40, TRAPPC4, PPP2R1B, RGL2, TWIST1, SYVN1, SNAI1, PTP4A1, TRIM33, SLC22A3, TIGIT, RNF185, VGLL4, SEMA4D, PIP4K2A, TNR, TFAP2C, TMCC1, SCYL3, RPLP1, PTPN2, ZNF419, SRSF10, SREBF2, VMA12, ZNF76, RAPGEF3, VPS11, SSB, TBC1D30, TMED10, SEMG1, SYK, SEMA3A, SLC6A8, TANC1, SPAG16, SPG11, PDHA1, SLIT2, THEMIS, ZFP36L1, SPINT2, RTN4RL2, TSEN2, TUBD1, RFWD3, TMIGD2, SFRP1, TEKT2, SAMD4B, SHB, RNF14, RIMS1, SH2B2, WDR90, PRR19, U2SURP, TPRA1, RBM11, YY1AP1, PLPP3, SRF

Column: peerj-13-20467-s006.xlsx-c5_go_v2023_2_Hs_symbols-Unnamed_1355
Genes (63): TOMM70, RIMS2, TNF, TMED2, TRAPPC9, PIP4K2B, ZNF761, RXFP1, RGCC, PTP4A3, VPS13A, RPS3, TMCO6, PPP2R2B, PTPN22, RBM24, SPIDR, SRRM4, SLK, TFPT, SRGN, SRSF12, SEMA3B, RGN, RARA, UBL5, SPN, TIMM50, TRIM39, SYVN1, VHL, TBC1D3B, SNAI2, TPTE2, TAF9, TUBE1, THEMIS2, SAMD7, TSEN34, TANC2, PLSCR1, SEMA4F, SLC22A4, SELENOO, SPAG17, ZFPM2, SEMG2, SHH, PRRX1, TENM1, UBE2A, TMEM203, SFRP2, RNF6, RFC1, RNF220, PDHA2, ZNF420, SLC6A9, WHAMM, YY2, SH2B3, ARK2C

Column: peerj-13-20467-s006.xlsx-c5_go_v2023_2_Hs_symbols-Unnamed_1356
Genes (63): SFRP4, TMED3, ZFYVE27, THOC1, SEPHS1, RNF6, ST3GAL1, TOP2B, PTPN6, SHLD1, TRIM40, RFC4, PTPN11, SNW1, PLXNB2, RBM4, TBC1D24, RXFP2, SSH1, TRIM32, TGFB2, SEMA4G, RIMS3, VPS25, RPSA, TUBG1, ZNF423, TESK1, RNF31, PIP4K2C, SEMA3C, ROCK1, TREM2, TAF1, TSEN54, TMEM208, TNFAIP3, TAF9B, ZNF763, SPIRE1, TMED1, SH3GL2, WHRN, VIP, PRRX2, SMAD7, PDHB, SAP18, SPAG6, UMOD, RGS14, SLC7A1, UBE2B, TIMP1, SLC25A1, SENP7, SPOCK1, SRSF5, TBC1D3C, ZBED1, RARG, STAM, PPT1

Column: peerj-13-20467-s006.xlsx-c5_go_v2023_2_Hs_symbols-Unnamed_1357
Genes (62): RBPJ, THPO, SOCS1, RXFP3, WNK1, ZHX3, RPTOR, ROCK2, SRSF6, ROBO1, TAF9, SHLD2, SEPHS2, PMM1, SPOCK2, URB1, RHBDD2, TBC1D3D, TMED10, TNFAIP6, ST3GAL4, TGFB3, TIRAP, ZBED2, SPIRE2, TRIM46, SLC7A10, PTPRC, TP53, ZNF764, SARS1, TMEM214, SPAG9, VPS28, PDHX, ZNF425, ST3GAL2, SEMA5A, TUBG2, PIP5K1A, TESK2, SHANK3, VPS72, STAM2, RGS2, SEMA3D, TARDBP, TRIM59, RIMS4, TMED4, SERINC3, TREX1, PTPN23, SLC25A10, PRAME, TDRD1, PSEN1, SMCR8, TSG101, UBP1, RARRES2, SFRP5

Column: peerj-13-20467-s006.xlsx-c5_go_v2023_2_Hs_symbols-Unnamed_1358
Genes (62): SRSF9, TMED2, TMED5, PMM2, SCGB1A1, PRAMEF1, TBC1D3E, THY1, RXFP4, RASA4, SOCS2, TAX1BP1, SEMA3E, VSX2, SPART, SLC7A11, PDK1, SPON1, SPRN, URM1, UBR2, RRAS, TGFBR1, WRAP73, ROBO2, SERINC5, PIP5K1B, RBX1, TRIM67, RHEB, ZNF426, TANK, TDRD5, ZBED3, SETX, VPS35, TRIB3, SEMA5B, RORA, ST3GAL3, TF, SLC25A11, TLN1, STAT3, PSEN2, TMEM230, ZMIZ1, SHLD3, TSPYL1, SIDT2, TNFRSF11B, STAC, TUBGCP2, RING1, RIN3, SMG1, TP53BP1, ZNF765, SH2D1A, PTPRCAP, TRIM60, PTPRB

Column: peerj-13-20467-s006.xlsx-c5_go_v2023_2_Hs_symbols-Unnamed_1359
Genes (63): PNLDC1, TICAM1, RIOK1, TLN2, RCHY1, UCHL5, ST3GAL4, SGK1, TBX1, TMED6, TENM2, WRN, VPS36, SPAST, RXRA, TBC1D3F, ZBED4, TH, SEMA6A, STBD1, TRIM67, TRIO, SPTBN1, ROCK1, TRPV1, ZNF766, RTN4R, TNFRSF1A, RHOA, STAC2, RORB, PTPRS, PIP5K1C, SSBP1, SOCS3, RINT1, SPON2, ZMYND8, TASP1, USB1, ZNF429, SMG8, SIGLEC15, PRAMEF10, RASA4B, SLC7A13, WAPL, TMEM238L, SHOX2, TUBGCP3, SH3KBP1, TSPYL2, SEMA3F, SLC25A12, SERPINB3, TGFB3, PDK2, RHNO1, TMED3, SCMH1, PTPRC, TPD52L1, PSIP1

Column: peerj-13-20467-s006.xlsx-c5_go_v2023_2_Hs_symbols-Unnamed_1360
Genes (63): SEMA6B, PDK3, SQSTM1, TRIM72, SLC25A13, TLR1, RHOC, ST3GAL5, TFR2, USP22, RCN3, THBD, RIPK1, TUBGCP4, PRAMEF11, WDR5, TMEM258, RHOA, SHANK1, VPS37A, PIP5KL1, PNMT, RASAL1, TGFBR1, PTX3, TBC1D3G, SGK2, SEMA3G, TBX20, ZNF768, SSBP3, TICAM2, RIOK2, SMPD1, SHTN1, PSMC3IP, TMED7, ZNF43, RORC, SERPINB4, TRIOBP, XRCC2, ROCK2, UHRF1, SOCS5, ZBED6, SPP1, STING1, TMED4, SDR16C5, RUNX2, SPATA13, STAC3, PTPRF, ZNF16, TSKU, TNFRSF1B, TAX1BP3, SIN3A, TSR1, RXRB, TPT1, SLC7A14

Column: peerj-13-20467-s006.xlsx-c5_go_v2023_2_Hs_symbols-Unnamed_1361
Genes (64): TH, PTPRG, RASAL2, STRA6, RHOD, SIRT1, RHOB, USP36, TRADD, TBC1D3H, TBC1D10A, TBX3, TMED9, TLR10, SPATA6, SECISBP2, SERPINB9, TIFA, TSC1, PDK4, SRC, PNP, RXRG, SPMAP2, TMED5, SEMA4A, RPRD1B, TRIP11, TTC3, SHANK2, TMEM259, RUVBL1, ZNF77, SLC25A14, SOD1, RCSD1, TNFRSF21, TUBGCP5, PRAMEF12, PUM1, VPS37B, ZNF430, SSH1, ZBTB1, ROR1, PKDCC, SPRY4, TSPO, ST3GAL6, STK11, THSD7A, SEMA6C, SMPD3, SGK3, RMI1, UHRF2, RIPK1, SLC7A2, RPE65, YEATS2, SIGLEC16, WDR82, ZNF219, PTF1A

Column: peerj-13-20467-s006.xlsx-c5_go_v2023_2_Hs_symbols-Unnamed_1362
Genes (64): RMI2, SERPINE1, PRAMEF14, SPEF1, RYK, PUM2, TCF7L2, RPS6KA1, SMYD3, PNPLA1, VPS37C, SSH2, ZNF770, TIGIT, SPTA1, WDTC1, THRA, SLC7A3, PTPRJ, TBC1D3I, ZBTB10, ST6GAL1, ZNF268, SIN3A, UNCX, SEMA6D, RHOF, SHPK, TMEM260, STK3, TNFSF11, TSC2, TTC39B, TMEM108, STRC, YES1, TBL1X, SHANK3, ZNF431, ROR2, RHOC, TRPC5, TIAM1, TLR2, SREBF1, THSD7B, SELENOS, PKLR, SLC25A15, SOD2, RASGRP2, USP39, REC8, TRAF2, RIPOR1, RPL23, PTGES3, TMED6, SIRT6, RUVBL2, PDSS1, TTF1, TUBGCP6, SEMA4B

Column: peerj-13-20467-s006.xlsx-c5_go_v2023_2_Hs_symbols-Unnamed_1363
Genes (64): ZBTB11, UPF1, SERBP1, SLC7A4, RPL27, SHH, TBC1D3K, RECQL, SEMA4C, TBL1XR1, SIT1, ST6GAL2, TCIM, RPH3AL, ZNF304, SNCA, SLC25A16, VPS37D, TMEM33, SERPING1, RIT2, TIAM2, SREBF2, PVR, TMEM115, PUM3, SSH3, TIRAP, SORL1, PKM, RPS6KA3, SHPRH, RMND5A, STRIT1, TNFSF12, TRPV2, SEMA7A, S1PR2, RB1, TMED7, PRAMEF15, USP4, ZNF432, RHOU, PDSS2, PNPO, ZNF771, SINHCAF, SPEF2, WFS1, TRAF3, S1PR1, THY1, TULP3, TLR4, STK35, RHOH, TUT4, SRC, THRB, YPEL5, TTC7A, PTPRK, TSG101

Column: peerj-13-20467-s006.xlsx-c5_go_v2023_2_Hs_symbols-Unnamed_1364
Genes (64): PKMYT1, ZBTB12, SORT1, IFT54, SPG11, TMEM167A, PURA, TNFSF18, TIAL1, SKIL, SHISA2, PDX1, RPS6KB1, ZNF322, RHOU, SIRPA, ST6GALNAC1, USP49, TBX21, SEPTIN14, TMED9, RPS6KA4, TLR5, TIMD4, SRI, SLC25A18, RECQL4, ZNF433, USF1, PRAMEF17, ZNF772, STX1A, TUT1, TMEM35A, YTHDF2, PTPRM, RPL11, SERPINB1, TKFC, WNT10B, TBC1D3L, STK38L, TTC7B, TWF1, RNASEL, PXK, SSNA1, SETD2, TRPV4, S1PR2, S1PR3, SRCIN1, SEMA4D, VPS4A, TLN2, SLC7A5, SNF8, TSKU, RMND5B, RBM4, TCL1A, RIF1, SIK1, PNPT1

Column: peerj-13-20467-s006.xlsx-c5_go_v2023_2_Hs_symbols-Unnamed_1365
Genes (62): TSC22D4, POFUT1, RPTOR, SRP14, TCTN3, RBP4, SSRP1, PYCARD, TBC1D4, SLC25A19, TLR1, RPL23, TRAF3IP2, SERPINE1, SRF, UTP11, SFPQ, SIRPB1, PRAMEF19, TMEM102, PWP1, TNFSF4, ZNF335, TWF2, TJP1, TMEM38A, SHISA3, TMED9, SPOCK1, TTPA, SEMA4F, RINT1, RICTOR, ZNF436, SOS1, S1PR3, STUB1, WNT11, TSPAN15, RECQL5, ZBTB14, ST6GALNAC2, VPS4B, TMEM167B, SLAMF8, RPS6KA5, RNF139, SEPTIN4, STX1B, SIK2, SACS, ZBED1, ZNF773, TIFAB, PTPRO, PKN1, TLR6, TUT4, USF2, SNRK, PDXDC1, TGFB1

Column: peerj-13-20467-s006.xlsx-c5_go_v2023_2_Hs_symbols-Unnamed_1366
Genes (61): TIMP1, UBAP2, RPTOR, TWIST1, ZNF438, SYNE1, RIOK3, QSER1, TSKU, ZNF774, SPP1, TMEM108, SRGAP2, VPS54, TMEM38B, ZBTB16, SHISA6, TMEM175, SFTPD, TRAF4, RNF207, SERPINE2, SLC10A7, SAFB, RRAGA, POFUT2, ZBED6, TSPAN6, REL, SEMA4G, TWIST2, UTP14A, SNX6, RPL26, RBX1, SLC25A2, SRP19, CRIPTO, SIK3, PTPRR, S1PR4, TLR10, PRAMEF2, PKN2, ST6GALNAC3, STEAP4, SIRPG, TNFSF9, RNASEH2A, TLE6, RIOK2, TBC1D5, TMEM106B, WNT4, SOS2, TLR9, USP22, TGFB1I1, ZNF365, STX12, PYDC1

Column: peerj-13-20467-s006.xlsx-c5_go_v2023_2_Hs_symbols-Unnamed_1367
Genes (63): TIPARP, TXK, PYDC2, RAD1, RIPK1, SIRT1, PRAMEF20, TMEM39A, RNF31, TBC1D7, TMEM50A, RELA, USP3, SRP54, RIOK3, SERPINF1, SAMD1, STX17, TLR2, SNX9, RPL37, RREB1, WNT5A, TMEM163, ZNF385A, STING1, UBAP2L, TRAF6, PDXK, ZNF775, SPRY2, TEK, SEMA5A, SHISA7, SIL1, TMBIM1, UTP14C, S1PR5, RNASEH2B, TNMD, PTPRT, TYRP1, ZNF439, ST6GALNAC4, SLC7A6, SOSTDC1, RDH11, TMEM108, POGLUT1, TLN1, ZBTB17, TSPAN2, PKN3, WAC, SH2D1A, SLC11A1, SLC25A20, SYNGAP1, SRPX, TGM2, TSPO, RRAGB, ZBTB49

Column: peerj-13-20467-s006.xlsx-c5_go_v2023_2_Hs_symbols-Unnamed_1368
Genes (64): TXN2, ST6GALNAC5, TLR3, TENT5B, SLC11A2, SHISA8, USP44, TRAFD1, SRPX2, TLE6, TMED1, UTP15, THBD, RPS12, SLC7A7, TBC1D8, TMEM50B, PDXP, SAMD11, RRAGC, RRN3, WDR26, SOCS1, ZNF44, SERPINF2, PRAMEF22, SIRT6, TMEM129, SUCLA2, RMDN1, TSPO, SLC25A21, SCARB1, SERPINI1, TMEM39B, TSSK1B, POGLUT2, RAD17, ROCK1, PLK1, SRP68, ZNF488, SYNJ1, SOX1, SEMA5B, UHMK1, RIPK2, STK3, RNASEH2C, WT1, SPRY3, TMEM230, SIRT1, RELB, TLN2, SH2D1B, ZNF776, ZBTB18, PTPRU, TYSND1, TNN, ZFYVE19, PYDC5, RDH12

Column: peerj-13-20467-s006.xlsx-c5_go_v2023_2_Hs_symbols-Unnamed_1369
Genes (64): TMEFF2, TXNRD1, SHISA9, TSSK2, VAX1, RNASEK, SIRT2, STK4, RMI1, RECQL5, UNC45B, ZBTB2, TLR4, POGLUT3, PECR, RRAGD, WDR77, RELL1, ZNF703, RAD18, SPTBN4, TMEM240, TMEM79, THBS1, SSPN, TMED2, SETX, ZNF440, PLK2, PRAMEF25, RIPK3, SOCS3, ZFYVE26, TLR3, TREM2, SOX10, PYHIN1, SHARPIN, SRP72, WTIP, ZNF777, SCARB2, RRP1B, TERT, SUCLG1, TNR, SLC7A8, RPS15, TMEM41B, UTP18, SESN2, SIX1, ST6GALNAC6, SAMD14, TBC1D8B, RPH3A, PXN, SLC12A1, SEMA6A, TTC21B, SYNM, TMEM14A, SLC25A22, UBR4

Column: peerj-13-20467-s006.xlsx-c5_go_v2023_2_Hs_symbols-Unnamed_1370
Genes (63): RPH3AL, TMEM67, UCP3, RAD21, RAB11FIP2, REG1A, RELL2, TMEM87A, PLK3, TSSK3, RPS20, TBC1D9, SIAH1, TLR9, SRP9, RSF1, SIX4, WDR81, TTC36, ZBTB20, THOP1, SCARF1, TNF, RMI2, TREML4, TMEM43, RUNX2, SAMD7, TOB2, SYT10, ZNF778, SEMA6B, TEX11, SUCLG2, SLC7A9, SEZ6, SHC1, PEDS1, TLR5, SIRT3, TMOD2, VAX2, SLC25A23, POLDIP3, RNF11, ZNHIT1, SOX11, WWC1, RIPOR2, UBD, SRC, STMN1, SOCS4, ST8SIA1, SETDB1, TMEM14C, UTP20, PYCARD, ZNF441, ZMYND10, UPF1, SLC12A2, PRAMEF27

Column: peerj-13-20467-s006.xlsx-c5_go_v2023_2_Hs_symbols-Unnamed_1371
Genes (64): UBE2T, ZNF780A, RUNX3, TIMP1, TMED2, SCTR, TMEM167A, SIRT4, SETDB2, RTRAF, TMEM87B, SAP30L, SULT1A3, RPS6KB1, RNF14, ST8SIA2, RAD21L1, TMEM50B, PRAMEF33, TLR6, PLK4, TMOD1, VDR, SSX2IP, REV1, PEPD, RPS3, SLC8A1, TOMM70, WDR82, TREX1, RIT2, UPF2, TNFRSF11B, UTP23, SOX12, SHFL, SRPRA, SYT11, ZBTB21, TEX261, REG1B, POLR2G, TBC1D9B, SF3A2, STMN2, SOCS5, SEMA6C, SKIL, ZNF442, SIAH2, ZP3, ZNF12, SLC25A24, TTC8, WWC2, QRICH2, SLC12A3, SRCIN1, RAB14, TMUB1, RNASEH2B, TSSK6, UGCG

Column: peerj-13-20467-s006.xlsx-c5_go_v2023_2_Hs_symbols-Unnamed_1372
Genes (63): UGT1A1, RSAD2, RAB11A, SOX13, REV3L, SYT4, SLC8A2, ZNF207, RAD50, RNASEH2B, TIMP2, RWDD1, SHMT2, SULT1A4, SRPRB, RPS6KB1, RNF144A, TNF, ST3GAL4, TTLL12, TBCK, UTP25, SDC4, SLC12A4, REG3A, WDR91, UPP2, SLC25A25, TRIAP1, ZBTB22, RUNX1, SRF, ZNF780B, TTL, SEMA6D, POMGNT1, SARNP, SFMBT2, TMOD2, TMEM119, SIDT2, UBLCP1, SLAMF1, VENTX, PRAMEF4, SOD1, ZNF443, STMP1, ST8SIA3, TMEM59, TMEM201, RNF112, TFAP2A, PER2, SIRT5, SFRP1, TNIK, TLR7, WWC3, RAB1A, TOX, PLK5, TNFSF10

Column: peerj-13-20467-s006.xlsx-c5_go_v2023_2_Hs_symbols-Unnamed_1373
Genes (61): TNFAIP2, SFRP2, PRAMEF5, CDC50A, SULT2A1, RAD51, PMS1, UBTF, RNF167, TCIM, RPS7, SLAMF6, SRGAP2, SHPK, REG3G, ZNF322, TRIL, SORL1, RAB13, RAB20, TMEM67, WFS1, RNF144B, SEMA7A, TULP3, SLC12A5, DDI2, TP53, VPS72, PEX13, SATB2, SIGLEC6, SEC62, ST6GAL1, TFAP2B, ZBTB24, USP3, TLR8, SFRP1, UTP3, REXO4, STOML2, ZNF444, SLC8A3, ST8SIA4, RUNX2, WWP1, POMGNT2, TMOD3, TNFSF11, TNN, SOX17, TIMP3, RNF13, SSR1, TMEM203, UGT1A10, SLC25A26, TTLL1, SIRT6, RXFP1

Column: peerj-13-20467-s006.xlsx-c5_go_v2023_2_Hs_symbols-Unnamed_1374
Genes (63): TIMP4, ZNF782, TFAP2D, TNR, RNF149, RAB23, CDC50B, RFC1, RPTOR, TUBA1A, TWIST1, SRGAP2C, TLR9, SSR2, SFRP2, PMS2, SOX9, TMEM95, VCL, UGT1A3, STAB1, RNF2, SIPA1L1, SENP3, TMOD4, ZNF445, TNK2, TNFSF12, PEX2, UBXN8, RELA, UTP4, WNT1, ZBTB25, SLC11A1, RSPO1, SIRT7, RAB1A, SUPT20H, TCL1A, RNF168, TMEM68, TAAR5, SLC12A6, TP63, RXFP2, TRIM11, SOX2, STRAP, SBDS, PRAMEF6, SEC63, RAD51AP1, SGK1, ST8SIA5, SLC8B1, POMK, RUNX3, SIGIRR, SLC25A27, WWP2, ZNF365, VRTN

Column: peerj-13-20467-s006.xlsx-c5_go_v2023_2_Hs_symbols-Unnamed_1375
Genes (63): UTP6, RRAGA, STUB1, RAB27A, SIGLEC1, TINAG, SLC9A1, ST8SIA6, REN, ZNF783, RUVBL1, UCHL5, RNF19A, SSR3, TRIM15, WWTR1, ZNF446, SFSWAP, TP73, SBNO1, TCL1B, PMVK, SLC1A1, WNT10B, UGT1A4, RXRA, RFC2, VSX1, TMEM79, SOX3, SS18L1, TOR1A, POMT1, PRAMEF7, RAB25, SLC25A28, SPAG9, STAB2, TFAP4, VCP, TWSG1, SERPINB2, SLC12A7, RNF20, SELE, ZBTB26, TNFSF13, PEX5, RAD51B, TUBB2B, RNF152, SUPT5H, RTN2, TMF1, SIRPG, ZNF397, TOM1, TAC1, SH3GL2, TMEM41B, TMBIM6, SKIC2, TMSB10

Column: peerj-13-20467-s006.xlsx-c5_go_v2023_2_Hs_symbols-Unnamed_1376
Genes (62): SIGLEC10, ZNF784, SLC25A29, SPATC1L, SSNA1, SUPV3L1, ZNF449, RUVBL2, RET, SSTR5, TCP1, POMT2, UGT1A7, STAT5B, TPBG, TMSB15A, RAD51C, SOX4, VIRMA, WNT5A, RABGEF1, RRAGB, TMEM86A, TRIM21, TFPT, SH3GL3, PNCK, TMEM50A, PEX7, RNF212, SERPINB3, RUBCN, SLC9A2, TXNDC12, RFC3, TMEM102, SIRT3, ZBTB3, SLC12A3, TNFSF13B, TOR1A, SLC12A8, ZNF415, SELENOS, SLC20A2, TMPRSS12, RXRB, RAB2B, RNF167, RNF19B, TUBB3, PRAMEF8, SBNO2, VSX2, VIM, SFTPD, STX1A, XCL1, TINAGL1, UPF3A, TACO1, STC2

Column: peerj-13-20467-s006.xlsx-c5_go_v2023_2_Hs_symbols-Unnamed_1377
Genes (63): TRIM22, PORCN, RRAGC, TFRC, TNFSF14, ZNF451, ZNF804A, RNF212B, ZBTB32, TMSB15B, SEMA4D, SH3RF1, SVIP, PNKP, SLC12A9, SCAMP5, RAC1, TYRO3, RETN, RNF183, SLC22A5, WBP11, SSX2IP, SIRT4, STX1B, TMEM126A, TMEM86B, TPGS1, RXRA, RAB43, XRCC1, SLC25A3, ZNF785, RXRG, RFC4, TLK2, TUBGCP2, WAPL, CRIPTO, SOX5, VMAC, RUFY1, TMEM50B, UGT1A8, STEAP2, SLC12A4, SLC9A3, SERPINB4, TACR1, UPF3B, TPPP, SIGLEC16, PRAMEF9, SH3GL2, WWP1, PFAS, STK10, RNF2, TNC, TPCN1, STAM, SPDYA, RAD51D

Column: peerj-13-20467-s006.xlsx-c5_go_v2023_2_Hs_symbols-Unnamed_1378
Genes (63): RFX6, ST8SIA2, SIRT6, RAD9A, SLC27A1, TPPP, RNF31, RAC2, VPS18, TNFSF15, TGFB1, SERPINB9, PPARA, SHFL, SLC19A1, PNPLA3, SLC9A4, SIGLEC7, TRIM25, ZW10, WBP4, SH3TC2, TEK, TMEM131L, WWP2, ZBTB33, URB1, RNF4, TNFAIP6, RUFY2, RAB44, STX4, TLL1, WBP2, RNF20, SOX6, SIN3A, PRAP1, RFC5, UACA, SLC25A30, UGT1A9, TACR2, STEAP4, TMSB15C, SYNCRIP, ZNF786, STK4, TPCN2, TMEM87A, SPEG, ZNF454, XRCC5, RXRB, SLC15A4, RYR1, RRAGD, TULP1, SCAP, STAM2, PFKFB1, TMEM53, TRADD

Column: peerj-13-20467-s006.xlsx-c5_go_v2023_2_Hs_symbols-Unnamed_1379
Genes (63): RYR2, WAS, TMEM87A, TULP3, RSAD2, TNFSF18, PRDM11, RNF34, PPARGC1A, TNFSF10, SCARB1, SLC25A31, STAP1, UBAC2, PNPLA8, SHH, TACSTD2, RNF217, SOX8, SYT11, SLC22A4, TELO2, ZNF460, RAC3, ZNF787, RAD9B, WDR12, SLC16A1, XRCC6, WDR18, URB2, RFWD3, ZWILCH, STH, TMEM97, TGFB2, RGS10, PFKFB2, SHANK1, SERPINE1, STAT3, WWTR1, TMEM176A, ZBTB34, SKI, SIGLEC8, SPHK1, TRAF6, UGT2A1, RNF40, STON1, TMSB4X, RXRG, TPRG1L, RAB7B, SLC39A10, SIRPA, TLL2, TPH1, TRIM28, RUFY3, SLC9A5, STXBP1

Column: peerj-13-20467-s006.xlsx-c5_go_v2023_2_Hs_symbols-Unnamed_1380
Genes (63): TNFSF4, STING1, RACK1, UBASH3A, RNF8, SKIC8, SPHK2, TNP1, SLC39A12, RYR3, RADX, WDR43, TPRG1L, TGFB3, PPAT, TM4SF20, SOX9, PRDM9, POLQ, SIRT2, STEAP3, TUNAR, XBP1, WDR47, STXBP5, RSPO1, RABGEF1, PFKFB3, TAB2, SLC9A6, XRN1, SLC25A32, TRAK1, SLC22A5, WDR18, RXRA, SHMT1, ZBTB37, SLC17A6, STAU2, TENM1, RYBP, TMSB4Y, RNF41, TAFA2, SHANK3, SCARF1, USO1, RGS19, UGT2A2, SERPINE2, RGCC, ZNF789, TMEM98, ZNF461, TMEM176B, RNF31, TRAPPC4, STRC, TMEM87B, ZZZ3, SIGMAR1, TRIM3

Column: peerj-13-20467-s006.xlsx-c5_go_v2023_2_Hs_symbols-Unnamed_1381
Genes (60): ZNF79, STIP1, RNF40, SAFB, SLAMF1, WDR5, TNNC1, STK3, SP7, PPCDC, TGFBR1, TREM2, STK11, TWF1, POMK, ZNF467, RGMA, UGT2A3, SLC12A2, RYR2, TMEM129, TNP2, PRDX2, RAC1, SLC17A7, SIVA1, PFKFB4, UBASH3B, SCFD1, SHH, S100A10, TRAK1, YAF2, WHAMM, ROCK1, RSPO2, TNF, TERF1, TMEM178A, TRIM9, SERPINF2, TNFSF8, TAFA4, STXBP6, SLC25A33, SHMT2, USP17L24, RAN, TMPRSS3, SLC27A2, WDR3, TRIM31, SLC9A7, SLC6A3, TAB3, ZBTB38, RGS2, RADIL, ROBO1, SPINK1

Column: peerj-13-20467-s006.xlsx-c5_go_v2023_2_Hs_symbols-Unnamed_1382
Genes (62): SHOC2, SLC9A8, TRIO, TMEM64, SLAMF8, WHRN, TMTC2, TAF15, SKP2, SPN, SLC25A34, PRDX3, UGT2B10, ZNF790, SUGT1, TMEM168, WDR33, RGS14, SPAG9, STK24, SCIN, TRAPPC1, ZBTB39, SERPING1, PFKL, TANC1, STK4, PPCS, TNPO1, STK16, TGM2, YAP1, TRIB1, S100A10, TNFSF9, S1PR1, SLC27A3, RGS4, RAF1, UBE2B, ROCK2, SLC12A4, SLC17A8, TERF2, WDR76, TOB2, STX3, POPDC2, TWF2, ROCK1, RNF7, RAET1E, TRIM32, SHQ1, USP36, XPO1, RSPO3, TNFAIP1, ZNF468, SAFB2, RANGAP1, SLC7A1

Column: peerj-13-20467-s006.xlsx-c5_go_v2023_2_Hs_symbols-Unnamed_1383
Genes (62): STK24, SPRED1, PFKM, TMX1, TRIM11, UGT2B11, PPM1A, SLC1A1, SLC9A9, SPART, TOP2A, RNF8, XRN1, ZNF470, RGS7, TMIGD2, YBX1, RARA, SLC25A35, TNK2, TRIM38, ROPN1B, SIGIRR, RAP2A, WIPF1, RAET1G, ROCK2, WDR82, TWIST1, STK25, RHBDD1, SAP130, THAP11, SESN1, TERT, UTP11, TNPO2, STOM, SCMH1, TMEM208, SUMO1, POPDC3, TRIP4, RSPO4, SLAMF1, SALL1, ZNF791, S100A8, SHOX2, PRDX5, TRAPPC10, TAFAZZIN, SLC1A5, SLC12A5, UBE2D1, ZBTB4, STX4, TAS1R1, TNFAIP3, SLC7A5, WDR36, SLC27A5

Column: peerj-13-20467-s006.xlsx-c5_go_v2023_2_Hs_symbols-Unnamed_1384
Genes (62): STK26, TRIM41, SLC12A6, TYRO3, SHTN1, SLC20A1, SIGLEC1, RARB, PRELID1, POR, XPC, TAS1R2, TMEM259, RHBDD2, SLFN11, SLAMF6, TESK1, TMX2, TNPO3, SLC1A3, RTKN2, SLC9B1, TNN, ZBTB40, PPM1B, RAP2B, WDR4, UGT2B15, RPA1, YBX3, SESN2, SUPT16H, SAP30, TARDBP, RNMT, ZNF471, TRIM16, STXBP1, STK25, TRAPPC11, WTIP, ZNF792, THBS1, TOP2B, ROR1, SALL2, UTP14A, PFKP, SCML1, SPRED2, SLC25A36, XRN2, SPDEF, SAA1, UBE2D3, STRADA, RGS8, TRPV1, TNF, SLC8A1, RAF1, TNIK

Column: peerj-13-20467-s006.xlsx-c5_go_v2023_2_Hs_symbols-Unnamed_1385
Genes (60): SLFN13, TRIM44, STRADB, STK36, SLC9A1, XIRP2, TRAPPC12, SLC20A2, SLAMF7, YBX1, SESN3, TNXB, TOM1, TRIM32, RPA2, SIN3A, RHOA, SPEN, UTP14C, SAE1, XRCC1, PGAM1, ZNF473, SLC12A7, STK26, YEATS2, ROR2, RPAP1, PPM1L, RAG1, RHNO1, TOP3A, SURF1, THOC6, SALL4, TNFAIP3, SCML2, TAS1R3, SLC1A5, UBA6, PRF1, RAP2C, ZBTB41, RARG, TMX3, SLC25A37, SIAH1, RTN4, STXBP3, ZNF793, UBE2N, SPRY1, TAT, TNKS, UGT2B17, SAP30L, TMEM67, TFAP4, WDR43, TSC1

Column: peerj-13-20467-s006.xlsx-c5_go_v2023_2_Hs_symbols-Unnamed_1386
Genes (60): TRIM45, TMEM98, SIN3A, SPRY2, PRICKLE1, ZBTB42, ZNF479, TNFAIP6, UBE2W, RPN1, SPI1, SLC22A17, SIRPA, TOM1L1, YBX3, XPO1, PPCS, ZNF799, SLFN14, UTP15, RASSF2, SLC25A38, SFRP1, RHOB, YWHAQ, STX10, XRCC5, TOMM20, TSC2, STMN2, STMN1, UGT2B28, PPOX, TOPAZ1, SCAP, SAMD4A, STXBP6, PGAM2, SAR1A, TOB1, UBB, RPA3, SLC16A1, SLC9B2, SCML4, SLC22A12, TAX1BP1, TAS2R1, TRAPPC13, RAG2, TNNT1, RAPGEF2, TFIP11, TRIM46, SV2A, THRA, RORA, WDR46, RTN4R, SLAMF8

Column: peerj-13-20467-s006.xlsx-c5_go_v2023_2_Hs_symbols-Unnamed_1387
Genes (61): SLC9C1, RIF1, SFRP2, TRIP12, SPINK5, SDCBP, STMN2, XRCC6, ZBTB43, TGFB1, TMF1, UTP18, ZNF8, ZNF48, SCGB1A1, SLC22A17, TNNT2, TOLLIP, STMN3, SPRY3, RUNDC3A, SIRT1, PGAM4, RHOQ, TOR1A, TRAPPC2, TAS2R10, TSC22D4, SLC10A1, PPIP5K1, SAR1B, PPP1CA, RARRES2, TOMM20L, SVIL, YWHAZ, YME1L1, ROS1, TP63, UGT2B4, UBE3A, SAMD4B, TIPE2, SLC25A39, RPA4, SLIT2, TRIM5, XRN1, TIA1, WDR55, SIPA1L1, SLC39A9, STX11, RAX, SUSD5, PRKAA1, UCHL1, SLC16A10, RPN2, TBC1D12, SLFN5

Column: peerj-13-20467-s006.xlsx-c5_go_v2023_2_Hs_symbols-Unnamed_1388
Genes (61): SLC9C2, TP53, TBC1D14, RPL10L, SCGB2A1, SPRY4, SLC10A2, SVEP1, RUVBL1, TNNT3, WDR6, RPA2, RASGRP1, PGD, SLITRK1, TOR1AIP2, PPP1R15A, TPGS1, YY1, TRPC5, UBQLN1, SLFNL1, YOD1, STMN3, ZNF80, SLC22A5, SFRP4, PPIP5K2, PRKAA2, TRIM56, TNFRSF11B, UGT2B7, UTP20, RASGEF1A, TMPRSS11A, SLC25A4, SLC52A2, SVIP, SLC16A2, SIRT2, TRAPPC2B, YEATS2, YBX1, RIPK1, RINT1, TOMM22, SEC61A1, STX12, STMN4, TGFB2, ZNF480, TSPOAP1, TAS2R13, TIFAB, RPP14, SPINT1, ZBTB45, RAX2, SATB2, SARAF, UCN

Column: peerj-13-20467-s006.xlsx-c5_go_v2023_2_Hs_symbols-Unnamed_1389
Genes (61): SIRT4, ZNF800, TRPM4, STMN4, PRKCA, STRN3, TIGAR, STX16, UGCG, TPTE2, ZNF483, RIPK2, RPL23, SLCO1A2, SLK, SLITRK2, WDR74, RWDD3, TRIM6, SCAMP5, TNFRSF13B, SCGB2A2, PPP1R15B, SBNO2, SIX1, SYCP1, TPPP2, UTP23, YTHDF1, TNXB, TAS2R14, TBC1D17, UBQLN2, TRADD, SPOCK2, ZBTB46, SMO, TOMM34, TRAPPC2L, SWAP70, ZAR1, SLC25A40, PPP5C, SFRP5, PGK1, YEATS4, YES1, TMPRSS11B, RPP21, RPF2, SLC11A1, UGT8, SEC61A2, SLC17A6, SLC24A1, RIPK1, RBBP4, SPTBN4, RB1, TGFBR2, TTYH1

Column: peerj-13-20467-s006.xlsx-c5_go_v2023_2_Hs_symbols-Unnamed_1390
Genes (61): ZNF484, UBR1, TOGARAM1, PPT1, TUBA1A, RPL11, SORCS1, ZNF805, UGDH, YTHDC2, SQSTM1, TOMM40, PRKCB, RIPK3, SLC15A2, RPP25, TRAF2, SPP1, ZBTB47, SGK3, TBC1D25, SLC17A7, TPPP3, TRPS1, ZBED2, RPL24, RBBP4, WDR75, SEC61B, TIMP1, UTP25, TGM2, TMPRSS11D, YY1, RIPK2, TRAPPC3, SLC25A41, RXFP2, SIRT6, STMND1, TRIM62, RBCK1, STX17, PGK2, UMOD, SYK, SCARB1, SLCO1B1, SCN11A, TRAF1, SMARCA1, SIX3, SLITRK3, YTHDF2, RBBP7, SCAF8, PRAG1, STS, SLC24A2, TNFRSF13C, TAS2R16

Column: peerj-13-20467-s006.xlsx-c5_go_v2023_2_Hs_symbols-Unnamed_1391
Genes (62): TAS2R19, RIPK3, YTHDF3, TRAM1, RPP25L, PGLS, SPRED1, SLC17A8, TMPRSS11E, TOMM40L, STX18, UGT8, TRAF2, RBBP6, SLC24A3, THBS1, SCAND1, TIMP3, SIRT7, YTHDF1, SLITRK4, UBR2, PRKCD, RPL26, UVRAG, STX10, SYMPK, TUBB2B, SMARCA2, SIX4, TOGARAM2, PPT2, SLCO1B3, UTP3, ZBED1, ZNF485, TNFRSF14, TRIM65, SCNN1A, SRC, RPL23, TRAPPC3L, TRPV2, SYNJ1, SORCS2, RCC2, STON1, TBC1D5, WDR77, PRKAA1, SGTA, SEC61G, RXRA, ZBTB48, ZNF808, RBM14, TRIM27, SLC25A42, SLC15A3, ZBED6, SCFD1, RMI1

Column: peerj-13-20467-s006.xlsx-c5_go_v2023_2_Hs_symbols-Unnamed_1392
Genes (62): RNF112, SLITRK5, ZNF81, PRG3, TBK1, SPRED2, UTP4, SLCO1B3-SLCO1B7, PGM1, VAC14, TAS2R20, RBM47, ZAR1, TSC22D1, TOR1A, RPRD1B, STRC, TJP1, TRAF3, WDR83, TMPRSS11F, SORCS3, TNFRSF18, PRKCE, TUFM, SH2B3, SLC15A4, RPL26, ZNF486, RXRB, SCNN1B, SLC18A2, SLC25A43, SKI, STX11, TRAPPC4, SKIC2, SYT1, UCHL1, SCX, SCG5, SECISBP2, SLC24A4, RDX, TOMM5, PRKAA2, STX19, ZBED2, TRPC3, YTHDF2, UHMK1, RPP30, SRCIN1, THY1, TRAM1L1, TRIM28, RIPOR1, ZBTB49, RBBP7, SMARCA4, TACSTD2, ZBTB1

Column: peerj-13-20467-s006.xlsx-c5_go_v2023_2_Hs_symbols-Unnamed_1393
Genes (60): STX1A, SH2D1A, TMPRSS12, RNLS, SCIN, SLC25A44, ZBTB10, TOMM6, TAOK2, ULK1, ZNF813, SRMS, TSPAN12, RPRM, FASTKD4, RBMS3, SLITRK6, TRAPPC4, SORL1, UTP6, TIAM1, YTHDF3, SPRED3, PRKCG, TRAPPC5, TLE1, TRAF3IP2, PRKACA, PGM2, ZBTB5, STRN, SLC24A5, SECISBP2L, SKIC3, ZBED3, VAPA, ZC3H12A, TPGS1, STX12, TRIM36, ZNF487, RMI1, SLC17A5, RBBP8, TRPV4, RYK, RPP38, SLC18A3, RECK, TULP1, PRKAA1, SEC14L2, SCNN1D, TACO1, RPL37, SKIL, TNFRSF1B, UCMA, TAS2R3, SMARCA5

Column: peerj-13-20467-s006.xlsx-c5_go_v2023_2_Hs_symbols-Unnamed_1394
Genes (60): SLC1A1, TOMM7, TNFRSF21, SPRY1, PRKACB, SH3BP1, TRRAP, TCIRG1, SKIC8, SCNN1G, ZBTB12, SORT1, ZC3H12D, RPL5, RBL1, TAF1, S100A12, RPS15A, RMI2, RELN, ULK2, SRPK1, TAS2R30, TRIM75, TMPRSS13, VCX, SLCO1C1, PRKCH, STX1B, PGM2L1, WT1, ZBTB6, SLN, SENP1, TRAPPC6A, TARM1, UBA52, TLE5, SMARCAD1, SLC25A23, ROCK1, PRKAG2, SKOR2, ZNF490, SEMA7A, RPP40, ZNF814, TSPAN18, ZAR1, TPM1, VLDLR, RBPJ, UCN, TRAF4, SLC25A45, STX16, ZBED4, SLC1A5, TIAM2, SCN10A
